Paper: PMC9372176
Gene lists read by software from the paper's tables and supplementary files (Rummagene). Names were converted to human gene symbols, whatever the organism studied; row order is not kept.

Column: 41598_2022_17696_MOESM1_ESM.docx-0-Proteins
Caption: High-density peptide technology validation was carried out using PLA2R**1**  Supplementary Information 1
Genes (20): ADAMTS17 ANKRD30A ANKRD30B APOB ARID4B CACNA1S CCDC60 FMNL1 GAN GRIA2 MGAM2 MRPS31 MYSM1 PCLO PGM1 PRUNE2 SPOCD1 TNRC6A USP15 ZNF235

Column: 41598_2022_17696_MOESM2_ESM.xlsx-Table_S1-Unnamed_2
Caption: High-density peptide technology validation was carried out using PLA**2**  Supplementary Information 2
Genes (449): AAK1 ACOX1 ACSL3 ACSM3 ACTL7A ACTL7B ADAMTS17 ADAMTSL5 ADAR ADGRG4 ADGRG5 AFAP1L1 AGAP3 AGO1 AKAP3 AKAP8 ALK ALPG ALPK1 ALPK2 ALPP ANAPC15 ANGPT2 ANK3 ANKRD23 ANKRD30A ANKRD30B ANKRD6 ANO4 ANXA1 ANXA5 APLP2 APOA1 APOB ARAF ARHGAP25 ARHGAP32 ARHGAP42 ARID1A ARID1B ARID4B ARMCX1 ASIC1 ASIC2 ATF7IP ATP1A3 ATP5MC3 ATP6AP1 ATXN2L AUP1 BAG4 BCL6B BCLAF1 BCORL1 BICRAL BLTP3A BMP2K C1orf35 C22orf23 CACNA1B CACNA1S CADPS CALR3 CAMK2B CAMK4 CAMSAP2 CAPN1 CAPRIN2 CARD11 CCDC144A CCDC30 CCDC60 CCDC66 CCDC9B CD163 CD163L1 CD244 CDC42EP4 CEACAM8 CEL CENPE CFAP97 CHERP CLINT1 CLRN3 CNOT10 CNTN3 COG6 COG7 COIL COL11A2 COL16A1 COL18A1 COQ2 CR1 CRISPLD2 CRMP1 CRTC3 CSMD3 CTNNA2 CTXN3 CUX2 CYP27A1 DACH1 DCAF8L2 DCHS1 DDR1 DDX17 DHPS DIAPH2 DICER1 DLG4 DLX2 DNAH5 DNAH8 DNAJC6 DNAJC7 DRC7 DROSHA DSCAM DSG3 DUSP16 DYRK1A EDIL3 EEF2 EHMT1 ELOA2 EN2 EPAS1 EPS15L1 ESYT1 ETFDH FAM186A FAM193A FAT3 FBXO2 FCAMR FCGBP FCRL5 FMNL1 FOXL2 FUBP1 GAK GAN GARIN5B GCH1 GDPD3 GIGYF1 GIGYF2 GIMAP6 GINS3 GLCE GLI4 GLS GPS1 GRIA2 GSTO1 GTF3C2 GUCY2C GUCY2D GUCY2F HCCS HCFC2 HCLS1 HEATR5B HERC3 HFE HIF1A HIPK2 HLA-B HLA-C HP HPR HSF2BP HSPA8 HUWE1 IFT52 IGFN1 IL1RAPL1 IL2RB INCENP ING3 INPP4B INTS13 IPO5 IPO7 IQGAP2 IRS4 ITFG1 ITGA6 ITGAM ITPKB ITSN1 ITSN2 JMJD1C JPH4 KANSL1L KCTD19 KHSRP KIAA0513 KIAA0753 KIAA1549 KIF5C KLB KLHL40 KLK9 KMT2D KRT25 LAMB1 LAMB2 LARP1 LDB1 LDB2 LPIN1 LRRC74B LSM14A LTBP1 LUZP1 LYRM9 LZTS1 MADD MAGEA11 MAML1 MAP2 MAP3K19 MAST1 MBOAT1 MCC MCF2L2 MDN1 MEF2A MEI1 MEIOC METTL25B MGAM2 MIA3 MICA MICU1 MNX1 MPO MRAP MRC2 MRNIP MROH1 MROH6 MRPL34 MRPS31 MTA1 MTARC1 MUC16 MYBPC1 MYH9 MYO16 MYSM1 NAV3 NCAPH2 NCKAP5 NCKAP5L NCOA1 NCOA2 NCOR1 NCOR2 NCSTN NDUFB8 NDUFS8 NEB NEMF NEURL3 NF1 NGEF NKRF NLE1 NLN NOM1 NOTCH2 NPLOC4 NPR1 NR5A2 NRIP1 NSD1 NUFIP2 NUMA1 NUMB NUMBL NXF1 OAS3 OR5H2 PACS2 PADI1 PARP9 PCDHB5 PCLO PEX13 PFAS PGAM5 PGM1 PHEX PKD1L2 PKM PLA2R1 PLAAT4 PLCXD3 PLS1 POLR2C POU2F1 PPFIA4 PPP1R3F PPWD1 PRCC PRDM1 PREX1 PRKDC PRPF40A PRRC2B PRUNE2 PSD PSMD12 PTGS2 PTPN13 QRICH2 QRSL1 RABGGTA RACK1 RAF1 RALBP1 RASGRP4 RBM12 RELCH RELL2 RFX7 RNASE13 RNASET2 RND2 RPH3A RPL3 RPS3 RTN1 RTN3 RTP5 RTRAF RUSC1 SAFB SAXO6 SCAPER SCG3 SCMH1 SCN11A SCYL2 SEC16A SEC24D SFPQ SH3BGRL2 SI SLC17A3 SLC25A39 SLK SNRNP200 SNX1 SNX33 SNX9 SPHK2 SPICE1 SPIDR SPMIP7 SPOCD1 SPTA1 SPTB SPTLC3 SSH2 ST13 STK3 STK4 SUPT5H SUSD1 SYNM SYTL3 TARDBP TBC1D9 TCF20 TDRD7 TENM4 TEX47 TGFB2 THADA THOP1 THSD7A THSD7B TIA1 TIGIT TIPE2 TMEM131 TNRC6A TNRC6B TNRC6C TOB1 TOP3B TP53 TPP1 TRABD2B TRIM13 TRIM3 TRPM3 TRPM4 TSEN15 TTN TXLNB UHRF2 UNC13C UNK URB2 USH2A USP12 USP13 USP15 USP26 USP37 VEZF1 VPS51 VSX1 VWA5B2 VWC2L WDR1 WDR87 WDSUB1 WIPF1 WIPF2 WWP1 XIAP XRCC5 YAP1 YARS2 YJU2 ZBTB9 ZFP36 ZMYND15 ZNF134 ZNF184 ZNF235 ZNF254 ZNF257 ZNF273 ZNF280A ZNF280B ZNF367 ZNF430 ZNF512B ZNF724 ZNF865 ZSWIM6
